Source: Rummagene, which extracts columns of genes from supplementary tables. Genes are given as human symbols even where the study used another organism, and not in the table's order.

Genes (1026): A2M, AAMDC, AARS1, AASDHPPT, ABCE1, ABCF1, ABHD14B, ABI1, ACAT2, ACLY, ACO1, ACOT7, ACP1, ACSL4, ACTA1, ACTB, ACTN1, ACTN4, ACTR1A, ACTR2, ACTR3, ADAM10, ADD1, ADGRL2, ADH5, ADSL, AFDN, AFP, AHCY, AHNAK, AHSA1, AHSG, AIDA, AIMP1, AK1, AKAP12, AKR1A1, AKR1B1, AKR7A2, ALB, ALCAM, ALDH7A1, ALDH9A1, ALDOA, ALDOC, ANP32B, ANXA1, ANXA11, ANXA2, ANXA3, ANXA4, ANXA5, ANXA6, ANXA7, AP1B1, AP1G1, AP1M1, AP2A1, AP2A2, AP2B1, AP2M1, APEX1, APMAP, APOB, APOE, APRT, ARF3, ARF4, ARF5, ARF6, ARHGDIA, ARL1, ARL2, ARL3, ARL6, ARL8B, ARPC1A, ARPC2, ARPC4, ARRDC1, ASNS, ATIC, ATP11C, ATP1A1, ATP1B1, ATP1B3, ATP2B1, ATP2B4, ATP5F1A, ATP5F1B, ATP5PO, ATP6AP2, ATP6V0A1, ATP6V0D1, ATP6V1A, ATP6V1G1, ATP7A, ATXN10, B4GAT1, BAG2, BAG5, BAG6, BASP1, BCCIP, BLMH, BLVRA, BOLA2, BPNT1, BROX, BSG, BTN2A1, BUB3, BZW1, C3, C4A, CAB39, CACNA2D1, CACNA2D2, CACYBP, CAD, CADM1, CALM1, CALR, CAND1, CANX, CAP1, CAPZA1, CAPZA2, CAPZB, CARHSP1, CASK, CBFB, CBR1, CCNY, CCT2, CCT3, CCT4, CCT5, CCT6A, CCT7, CCT8, CD151, CD276, CD2AP, CD47, CD55, CD59, CD63, CD81, CD9, CDC37, CDC42, CDC50A, CDH2, CDK1, CDK2, CDK4, CDK5, CDKN2A, CEP55, CFL1, CHMP1A, CHMP2A, CHMP2B, CHMP3, CHMP4A, CHMP4B, CHMP6, CHORDC1, CKB, CLDN6, CLEC3B, CLIC1, CLIC4, CLTC, CLU, CMPK1, CMTM6, CNDP2, CNNM3, CNP, CNTN1, COL18A1, COL6A1, COPA, COPB1, COPB2, COPG1, COPS4, COPS5, COPS6, COPS8, COPZ1, CORO1C, COTL1, COX4I1, CPD, CPE, CPNE1, CPNE3, CPNE8, CPVL, CRYZ, CSE1L, CSK, CSNK1A1, CSNK1G3, CSNK2A1, CSNK2A2, CSPG4, CSRP2, CST3, CSTB, CTNNA1, CTNNB1, CTNND1, CTPS1, CUL2, CXADR, CYFIP1, CYRIB, CYSTM1, DARS1, DBI, DCD, DCTN3, DCTPP1, DCXR, DDAH1, DDAH2, DDB1, DDT, DDX1, DDX17, DDX39B, DDX3X, DDX5, DHX15, DHX9, DIP2B, DIRAS1, DLG1, DLG3, DNAJA1, DNAJA2, DNAJB1, DNAJC5, DNAJC7, DNM2, DRG1, DRG2, DSG2, DSTN, DTYMK, DUSP3, DYNC1H1, DYNC1LI1, ECE1, EDIL3, EEF1A1, EEF1B2, EEF1D, EEF1E1, EEF1G, EEF2, EFNB1, EFR3A, EFTUD2, EGFR, EHD1, EHD4, EIF1AX, EIF2B1, EIF2B2, EIF2S1, EIF2S3, EIF3A, EIF3B, EIF3C, EIF3E, EIF3F, EIF3G, EIF3H, EIF3I, EIF3L, EIF3M, EIF4A1, EIF4A3, EIF4G1, EIF4H, EIF5, EIF5A, ELAVL1, ELOB, ELP3, ENO1, ENPEP, ENPP1, EPB41, EPB41L2, EPB41L3, EPHA2, EPHA7, EPHB2, EPRS1, ERLIN2, ESD, ETF1, EXTL2, EZR, F11R, F2, F5, FABP5, FAHD2A, FAM171A2, FAM234A, FARSB, FASN, FBL, FBLN1, FDPS, FERMT2, FKBP4, FLNA, FLNB, FLOT1, FLOT2, FMNL2, FN1, FSCN1, FTL, FUCA1, G6PD, GABARAPL2, GALK1, GALM, GANAB, GAPDH, GART, GDI1, GDI2, GGCT, GIPC1, GJA1, GJC1, GLA, GLIPR2, GLO1, GLRX3, GMPPB, GNA11, GNA13, GNAI1, GNAI2, GNAI3, GNAO1, GNAQ, GNAS, GNB1, GNB2, GNB4, GNG12, GNPDA1, GOLGA7, GOT1, GPC1, GPC4, GPI, GPM6A, GPS1, GRB2, GSK3B, GSN, GSR, GSTM3, GSTO1, GSTP1, H1-3, H2AC18, H2AZ2, H2BC3, H2BC5, H3-3A, H4C1, HACD3, HBA1, HBB, HDAC2, HEBP1, HEXB, HINT1, HINT3, HLA-A, HLA-B, HMGCS1, HNRNPA1, HNRNPA2B1, HNRNPC, HNRNPD, HNRNPK, HNRNPM, HNRNPU, HPRT1, HSP90AA1, HSP90AB1, HSP90B1, HSPA1B, HSPA2, HSPA4, HSPA4L, HSPA5, HSPA8, HSPA9, HSPBP1, HSPD1, HSPE1, HSPG2, HSPH1, HYOU1, IARS1, IDE, IDH1, IFITM1, IGF1R, IGF2BP1, IGF2R, IGSF3, IGSF8, ILF2, ILF3, ILK, IMPDH2, INPP5A, INSR, IPO4, IPO5, IPO7, IQGAP1, IRS4, ISOC1, IST1, ITCH, ITGA1, ITGA2, ITGA3, ITGA4, ITGA5, ITGA6, ITGAV, ITGB1, ITIH2, ITIH3, JAM3, JUP, KARS1, KCTD12, KIAA0319L, KIF23, KIF5B, KPNA2, KPNB1, KRAS, KRT1, KRT10, KRT14, KRT16, KRT17, KRT2, KRT5, KRT6C, KRT9, KYAT3, LAMA1, LAMA4, LAMA5, LAMB1, LAMC1, LAMP1, LAMP2, LAMTOR1, LANCL1, LANCL2, LARS1, LDHA, LDHB, LGALS3, LGALS3BP, LIN7C, LLGL1, LMAN1, LMAN2, LNPEP, LRATD2, LRP1, LRRC40, LRRC57, LSR, LTF, LYN, LYPLA1, M6PR, MACF1, MACROH2A1, MAGOHB, MAP2K1, MAP4K4, MAPK1, MAPK3, MAPRE1, MARCKS, MARCKSL1, MARK2, MAT2A, MAT2B, MBLAC2, MBTPS1, MCAM, MCM2, MCM3, MCM5, MCM6, MCM7, MDH1, MEAK7, MFGE8, MITD1, MOB1A, MOV10, MPZL1, MRI1, MSH2, MSN, MTHFD1, MVB12B, MYDGF, MYG1, MYH10, MYH9, MYL12A, MYL6, MYO1B, MYO1C, MYO1D, NAA10, NAA15, NAA50, NACA, NAMPT, NANS, NAP1L1, NAPA, NCAM1, NCKAP1, NCS1, NCSTN, NDNF, NDRG1, NECTIN2, NEDD4L, NEDD8, NF2, NHERF1, NID1, NID2, NME1, NME2, NMT1, NONO, NOP2, NOTCH2, NPEPPS, NPTN, NRAS, NRP1, NSF, NTPCR, NUBP2, NUCLEOLIN, NUDC, NUDT5, NUP43, OCLN, OLA1, OTUB1, P4HB, PA2G4, PABPC1, PACSIN2, PACSIN3, PAFAH1B1, PAFAH1B3, PAICS, PAM, PARK7, PARP1, PCBD1, PCBP1, PCBP2, PCDH7, PCLO, PCMT1, PCNA, PDCD10, PDCD5, PDCD6, PDCD6IP, PDIA3, PDIA4, PDIA6, PDZD11, PEBP1, PEF1, PEPD, PFAS, PFDN2, PFKP, PFN1, PGAM1, PGD, PGK1, PGLS, PGM1, PHB1, PHB2, PHGDH, PI4KA, PIN1, PIN4, PITPNB, PKM, PKP2, PLP2, PLS1, PLS3, PLSCR3, PLXNA1, PLXNB2, PMVK, PNP, POLR1C, POLR2B, POLR2G, POLR2H, PPA1, PPAT, PPIA, PPIB, PPID, PPIH, PPIL1, PPP1CA, PPP1CC, PPP2CA, PPP2R1A, PPP2R2A, PRDX1, PRDX2, PRDX4, PRDX5, PRDX6, PRKACA, PRKAG1, PRKAR2A, PRKCSH, PRKDC, PRMT1, PRMT5, PROCR, PRPF19, PRPS1, PRPSAP2, PSAT1, PSMA1, PSMA3, PSMA4, PSMA5, PSMA6, PSMA7, PSMB1, PSMB2, PSMB3, PSMB4, PSMB5, PSMB6, PSMC1, PSMC2, PSMC3, PSMC4, PSMC5, PSMC6, PSMD1, PSMD10, PSMD11, PSMD12, PSMD13, PSMD14, PSMD2, PSMD3, PSMD6, PSMD7, PSMD8, PSME3, PTGES3, PTGFRN, PTK7, PTP4A1, PTPA, PTPRA, PTPRF, PVR, PYCR3, PYGB, PYGL, RAB10, RAB11A, RAB13, RAB14, RAB18, RAB1A, RAB1B, RAB21, RAB22A, RAB23, RAB2A, RAB34, RAB35, RAB38, RAB39A, RAB4A, RAB5A, RAB5C, RAB6A, RAB7A, RAB8B, RAB9A, RAC1, RAC3, RACGAP1, RACK1, RAD50, RALA, RALB, RALY, RAN, RANBP1, RANGAP1, RAP1A, RAP1B, RAP2B, RAP2C, RARS1, RBBP7, RBMX, RBP4, RCC1, RCC2, RDX, RECQL, RFC2, RFC4, RHEB, RHOA, RHOB, RHOG, RNH1, RNPEP, ROCK1, RP2, RPA1, RPL10, RPL10A, RPL11, RPL12, RPL13, RPL13A, RPL14, RPL15, RPL17, RPL18, RPL18A, RPL21, RPL22, RPL23, RPL24, RPL27, RPL27A, RPL3, RPL30, RPL31, RPL35A, RPL36, RPL4, RPL5, RPL6, RPL7, RPL7A, RPL8, RPL9, RPLP0, RPLP2, RPN1, RPS10, RPS11, RPS12, RPS13, RPS14, RPS15A, RPS16, RPS17, RPS18, RPS19, RPS2, RPS20, RPS23, RPS25, RPS26, RPS27, RPS3, RPS3A, RPS4X, RPS5, RPS6, RPS7, RPS8, RPS9, RPSA, RRAS, RRAS2, RRM1, RRM2, RSU1, RTCB, RUVBL1, RUVBL2, SAR1B, SBDS, SCAMP1, SCAMP2, SCAMP3, SCRIB, SDCBP, SDK2, SEC11A, SEC22B, SERPINB6, SERPINC1, SET, SF3B1, SF3B3, SF3B6, SH3BGRL, SH3GL1, SHISA2, SHMT1, SLC12A2, SLC12A4, SLC16A1, SLC1A4, SLC1A5, SLC29A1, SLC2A1, SLC38A1, SLC39A10, SLC39A14, SLC39A6, SLC3A2, SLC44A1, SLC44A2, SLC5A6, SLC6A15, SLC6A8, SLC7A1, SLC7A5, SLK, SMAD1, SMC1A, SMC2, SMC4, SMPDL3B, SNAP23, SNAP29, SND1, SNRNP200, SNRNP40, SNRPA1, SNRPD1, SNRPD2, SNRPD3, SNRPE, SNRPN, SNTB2, SNX12, SNX2, SNX3, SNX6, SOD1, SORT1, SRC, SRI, SRM, SRP14, SRP68, SRP72, SRSF7, STIP1, STK26, STMN1, STOM, STRAP, STX12, STX2, STX3, STX4, STX6, STX7, STXBP3, SUB1, SULT1A1, SUPT16H, SYNGR1, SYNGR2, SYPL1, TAGLN2, TALDO1, TAOK1, TARDBP, TARS1, TBCA, TCP1, TENM3, TFRC, THBS1, TKT, TLN1, TMED10, TMED9, TNC, TNPO1, TOLLIP, TOM1L1, TOP1, TOP2A, TPI1, TPM3, TPT1, TRAPPC3, TRIM28, TRIP13, TSG101, TSPAN14, TSPAN6, TSPAN9, TTLL12, TUBA1B, TUBB, TUBB2B, TUBB3, TUBB4B, TUBB6, TXN, TXNDC17, UBA1, UBB, UBE2K, UBE2L3, UBE2M, UBE2N, UBE2V1, UBL3, UCHL1, UCHL3, UCK2, UGP2, UMPS, UNC45A, UROD, USO1, USP5, USP9X, UTRN, VAMP2, VAMP3, VAMP7, VAMP8, VANGL1, VARS1, VAT1, VCAN, VCL, VCP, VDAC1, VDAC2, VIM, VPS25, VPS26A, VPS28, VPS29, VPS35, VPS36, VPS37B, VPS4A, VPS4B, VTA1, VTN, WARS1, WDR1, WDR18, WDR6, WDR77, XPO1, XPO7, XPOT, XRCC5, XRCC6, YARS1, YBX1, YES1, YKT6, YWHAB, YWHAE, YWHAG, YWHAH, YWHAQ, YWHAZ, ZC3HAV1
Column: JEV2-10-e12138-s003.xlsx-HEK_scUCF-Unnamed_3
Caption: the chitosan and scUCF isolation methods for each biofluid is provided in the Supplementary **Excel file S1**  Supporting Information  Click here for additional data file

Genes (975): A2M, ABCE1, ABCF1, ABHD14B, ABI1, ABI3BP, ACAN, ACAT1, ACAT2, ACLY, ACOT7, ACP2, ACSL4, ACTB, ACTN1, ACTN4, ACTR1A, ACTR2, ACTR3, ADAM10, ADD1, ADGRL2, ADISSP, ADSS2, AGRN, AHCY, AHNAK, AHSA1, AHSG, AIMP1, AKAP12, AKR1B1, AKR7A2, ALB, ALCAM, ALDH7A1, ALDH9A1, ALDOA, ALDOC, ANOS1, ANP32A, ANP32B, ANP32E, ANXA1, ANXA11, ANXA2, ANXA4, ANXA5, ANXA6, ANXA7, AP1M1, AP3B1, AP3S1, AP3S2, APLP2, APMAP, APP, APRT, ARF3, ARF4, ARF5, ARF6, ARHGDIA, ARL1, ARL15, ARL2, ARL3, ARL8B, ARPC1A, ARPC2, ARPC3, ARPC4, ARPC5L, ARRDC1, ATAD3B, ATIC, ATP1A1, ATP1B1, ATP1B3, ATP2B1, ATP5F1A, ATP5F1B, ATP5F1C, ATP5MG, ATP5PB, ATP5PO, ATP6AP2, ATP6V0D1, ATP6V1A, BAG6, BASP1, BCAP31, BGN, BLVRA, BPNT1, BROX, BSG, BTN2A1, BUB3, BZW1, C1QBP, C3, C4A, CAB39, CACNA2D1, CACNA2D2, CACYBP, CADM1, CALM1, CALR, CANX, CAP1, CAPZA1, CAPZB, CARHSP1, CASK, CBR1, CCBE1, CCDC124, CCT2, CCT3, CCT4, CCT5, CCT6A, CCT7, CCT8, CD109, CD276, CD2AP, CD47, CD55, CD59, CD63, CD81, CD9, CDC37, CDC42, CDC50A, CDK1, CDK11A, CDK4, CDKN2A, CENPB, CEP55, CFDP1, CFL1, CFL2, CHCHD3, CHMP1A, CHMP1B, CHMP2B, CHMP4A, CHMP4B, CHMP5, CHMP6, CKAP4, CKB, CLIC1, CLIC4, CLTC, CLU, CNN3, CNNM3, CNP, COCH, COL12A1, COL14A1, COL18A1, COL4A2, COL5A1, COPA, COPB2, COPE, COPS6, COPS8, COPZ1, CORO1C, COX4I1, CPD, CPNE1, CPNE3, CPNE8, CPVL, CRKL, CRYZ, CSNK2A1, CSNK2A2, CSNK2B, CSPG4, CSRP2, CTNNA1, CTNND1, CTR9, CTSD, CTTN, CXADR, CYB5B, CYC1, CYRIB, CYSTM1, DARS1, DBN1, DCD, DCN, DCTN1, DCTPP1, DDOST, DDX1, DDX17, DDX21, DDX39B, DDX3X, DDX47, DDX6, DHX15, DHX9, DIABLO, DLAT, DLD, DLG1, DLG3, DLST, DNAJA1, DNAJA2, DNAJB6, DNAJC5, DNPH1, DRG1, DSC1, DSG1, DSG2, DSP, DSTN, DTYMK, DUSP3, DYNC1LI1, ECE1, ECHS1, EDIL3, EEF1A1, EEF1B2, EEF1D, EEF1E1, EEF1G, EEF2, EFNB1, EFTUD2, EGFLAM, EHD1, EHD4, EIF1AX, EIF2A, EIF2S1, EIF2S3, EIF3B, EIF3C, EIF3D, EIF3E, EIF3F, EIF3G, EIF3H, EIF3I, EIF3M, EIF4A1, EIF4A2, EIF4A3, EIF4E, EIF4H, EIF5, EIF5A, EMG1, EMILIN2, ENAH, ENO1, ENPEP, EPB41, EPB41L2, EPB41L3, EPRS1, ERGIC1, ERLIN2, ERP29, ESD, ETF1, ETFA, ETFB, EVA1B, EZR, F10, F11R, F2, F5, FAHD2A, FARSA, FARSB, FASN, FBL, FBLN1, FDPS, FEN1, FERMT2, FKBP3, FKBP4, FLG, FLG2, FLNA, FLNB, FLOT1, FLOT2, FN1, FNDC1, FSCN1, GALK1, GANAB, GAPDH, GART, GDI1, GDI2, GGH, GIPC1, GLA, GLIPR2, GLO1, GNA11, GNA13, GNAI1, GNAI2, GNAI3, GNAO1, GNAQ, GNAS, GNB1, GNB2, GOLGA7, GOT1, GOT2, GPC1, GPC2, GPC3, GPC4, GPC6, GPI, GPS1, GRB2, GRPEL1, GSN, GSPT1, GSS, GSTK1, GSTM3, GSTO1, GSTP1, GTPBP4, H1-0, H1-10, H1-3, H2AJ, H2AZ2, H2BC3, H3-3A, H4C1, HADH, HADHB, HAPLN3, HBA1, HBB, HDAC2, HDHD5, HEBP1, HEXA, HEXB, HLA-A, HLA-B, HMGA1, HMGA2, HMGB1, HMGCS1, HNRNPA1, HNRNPC, HNRNPD, HNRNPH1, HNRNPK, HNRNPM, HNRNPR, HNRNPU, HP1BP3, HPRT1, HRAS, HS3ST3A1, HSD17B10, HSD17B4, HSP90AA1, HSP90AB1, HSP90B1, HSPA1B, HSPA2, HSPA4, HSPA5, HSPA8, HSPA9, HSPD1, HSPE1, HSPG2, HSPH1, HTATSF1, HYOU1, IARS1, IDH1, IDI1, IGF1R, IGF2BP1, IGSF10, IGSF3, IGSF8, ILF2, ILF3, IMMT, IMPDH2, INSR, IPO5, IPO7, IQGAP1, IRS4, ISOC1, IST1, ITGA1, ITGA2, ITGA4, ITGA5, ITGA6, ITGAV, ITGB1, ITIH1, ITIH2, ITIH3, JAM3, JUP, KCTD12, KHDRBS1, KIF23, KIF5B, KPNA2, KPNB1, KRAS, KRT1, KRT10, KRT14, KRT16, KRT17, KRT2, KRT5, KRT6C, KRT9, LAMA1, LAMA4, LAMA5, LAMB1, LAMB2, LAMC1, LAMP1, LAMP2, LAMTOR1, LARP1, LDHA, LDHB, LEO1, LGALS3BP, LIN7C, LLGL1, LMAN1, LMAN2, LNPEP, LPL, LRATD2, LRRC57, LRRC59, LSR, LTF, LYN, M6PR, MACROH2A1, MACROH2A2, MAP2K1, MAPK1, MAPK3, MAPRE1, MARCKS, MARCKSL1, MAT2A, MBLAC2, MCAM, MCM2, MCM3, MCTS1, MDH1, MDH2, MESD, MFGE8, MITD1, MOB1A, MOV10, MPP1, MPST, MPZL1, MRPL12, MRPL48, MRPL58, MRPS23, MRPS27, MRTO4, MSN, MT-CO2, MTHFD1, MVB12A, MYH10, MYH9, MYL12A, MYL6, MYO1B, NAA10, NAA15, NAA50, NACA, NAMPT, NANS, NAP1L1, NAP1L4, NAPA, NAXE, NCAM1, NCSTN, NDNF, NDRG1, NDUFS3, NDUFV2, NECTIN2, NHERF1, NHERF2, NID1, NID2, NLE1, NME1, NME2, NONO, NOP58, NOTCH2, NPEPPS, NPM1, NPTN, NRAS, NRP1, NRXN3, NTPCR, NUCLEOLIN, NUDC, NUDT21, NUDT5, OAT, OLA1, OLFML2B, OS9, OTUB1, P4HB, PA2G4, PABPC1, PABPC4, PACSIN2, PACSIN3, PAF1, PAFAH1B1, PAFAH1B2, PAFAH1B3, PAICS, PARK7, PARP1, PCBD1, PCBP2, PCDH7, PCMT1, PCNA, PDCD10, PDCD5, PDCD6, PDCD6IP, PDHB, PDIA3, PDIA4, PDIA6, PEBP1, PEF1, PELP1, PFDN2, PFN1, PGAM1, PGD, PGK1, PGLS, PGRMC1, PGRMC2, PHB1, PHB2, PHGDH, PITPNB, PKM, PLD3, PLP2, PLS3, PLXNB2, PMVK, PNP, PODXL2, POLR2E, POLR2G, POP1, PPA1, PPAT, PPIA, PPIB, PPM1G, PPP1CA, PPP2CA, PPP2R1A, PPP2R2A, PRDX1, PRDX2, PRDX3, PRDX4, PRDX6, PRKACA, PRKAG1, PRKAR2A, PRKCSH, PRKDC, PRMT1, PROCR, PRPF19, PRPS1, PRSS23, PSAT1, PSMA1, PSMA2, PSMA3, PSMA4, PSMA5, PSMA6, PSMA7, PSMB1, PSMB2, PSMB3, PSMB4, PSMB5, PSMB6, PSMB7, PSMC1, PSMC2, PSMC3, PSMC4, PSMC5, PSMC6, PSMD11, PSMD13, PSMD14, PSMD2, PSMD6, PSMD7, PSMD8, PSME3, PTBP1, PTGES3, PTGFRN, PTK7, PTP4A1, PTPA, PTPRA, PTPRF, PTX3, PURA, PURB, PVR, PYCR3, PYGL, QDPR, RAB10, RAB11B, RAB13, RAB14, RAB18, RAB1B, RAB21, RAB22A, RAB23, RAB2A, RAB32, RAB34, RAB35, RAB4A, RAB5A, RAB5B, RAB5C, RAB6A, RAB7A, RAB8A, RABAC1, RAC1, RAC3, RACGAP1, RACK1, RAD23B, RALA, RALB, RALY, RAN, RANBP1, RANGAP1, RAP1B, RAP2B, RARS1, RBBP4, RCC1, RCC2, RCN1, RDX, REEP5, RFC2, RFC4, RFC5, RHEB, RHOA, RHOG, RMDN3, RP2, RPA1, RPA2, RPL10, RPL10A, RPL11, RPL12, RPL13, RPL14, RPL15, RPL17, RPL18, RPL18A, RPL21, RPL22, RPL23, RPL23A, RPL24, RPL26L1, RPL27, RPL27A, RPL28, RPL3, RPL30, RPL31, RPL35A, RPL38, RPL4, RPL5, RPL6, RPL7, RPL7A, RPL8, RPL9, RPLP0, RPLP2, RPN1, RPP30, RPS10, RPS11, RPS13, RPS14, RPS15A, RPS16, RPS17, RPS18, RPS2, RPS20, RPS23, RPS24, RPS25, RPS26, RPS27, RPS3, RPS3A, RPS4X, RPS5, RPS6, RPS7, RPS8, RPSA, RRAS, RRAS2, RRM2, RSU1, RTCB, RTRAF, RUVBL1, RUVBL2, S100A9, SAR1B, SART3, SBDS, SCARB1, SCRIB, SDC2, SDC4, SDCBP, SDF4, SDK2, SEC22B, SERPINC1, SERPINF1, SERPINH1, SERPINI1, SET, SF3A1, SF3B1, SF3B2, SF3B6, SFXN1, SH3GL1, SHISA2, SHMT1, SHMT2, SKP1, SLC16A1, SLC1A5, SLC25A10, SLC25A5, SLC29A1, SLC2A1, SLC38A1, SLC38A2, SLC39A10, SLC39A14, SLC39A6, SLC3A2, SLC7A1, SLIT2, SMPDL3B, SNAP23, SNAP29, SNRNP200, SNRNP40, SNRPA1, SNRPD1, SNRPD2, SNRPD3, SNRPN, SNX2, SNX3, SOD1, SPCS2, SPCS3, SPOCK1, SPTAN1, SRC, SRI, SRM, SRP54, SRP68, SRP72, SRPX, SRPX2, SRRM2, SRSF1, SRSF7, SRSF9, SSBP1, SSR4, SSRP1, STAU1, STIP1, STK26, STMN1, STOM, STOML2, STRAP, STX12, STX2, STX3, STX4, STX7, STXBP3, SUB1, SULF2, SULT1A1, SUPT16H, SYNGR1, SYNGR2, TAGLN2, TALDO1, TARDBP, TCOF1, TCP1, TENM3, TFAM, TFRC, TGFBR3, TIMM44, TMED10, TMED4, TMED9, TMX1, TNC, TOLLIP, TOM1L1, TOMM22, TOP1, TOP2A, TPBG, TPI1, TPM3, TPM4, TPT1, TRAP1, TRIP13, TSG101, TSN, TSPAN9, TUBA1B, TUBB, TUBB2B, TUBB4B, TUFM, TXN, TXNDC17, U2AF2, UBA1, UBB, UBE2K, UBE2L3, UBE2M, UBE2N, UBE2O, UBE2V2, UCHL1, UCHL3, UCK2, UMPS, UQCRC1, UQCRC2, VAMP3, VARS1, VAT1, VCAN, VCL, VCP, VDAC1, VDAC2, VDAC3, VIM, VPS25, VPS26A, VPS37B, VPS4A, VTA1, VWA1, WDR1, WDR18, XRCC5, XRCC6, XYLT1, XYLT2, YARS1, YBX1, YES1, YKT6, YWHAB, YWHAE, YWHAG, YWHAH, YWHAQ, YWHAZ
Column: JEV2-10-e12138-s003.xlsx-HEK_Chitosan-Unnamed_3
Caption: the chitosan and scUCF isolation methods for each biofluid is provided in the Supplementary **Excel file S1**  Supporting Information  Click here for additional data file

Genes (838): A2M, AARS1, AASDHPPT, ABCE1, ABCF1, ABHD14B, ABI1, ACAT2, ACLY, ACO1, ACOT7, ACP1, ACSL4, ACTB, ACTN1, ACTN4, ACTR2, ACTR3, ADAM10, ADGRL2, ADSL, AFDN, AFP, AHCY, AHNAK, AHSA1, AHSG, AIMP1, AK1, AKAP12, AKR1A1, AKR1B1, AKR7A2, ALB, ALCAM, ALDH9A1, ALDOA, ALDOC, ANXA1, ANXA11, ANXA2, ANXA4, ANXA5, ANXA6, ANXA7, AP1G1, AP1M1, AP2A1, AP2A2, AP2B1, AP2M1, APOE, APRT, ARF3, ARF4, ARF5, ARF6, ARHGDIA, ARL1, ARL2, ARL3, ARL6, ARPC1A, ARPC2, ARPC4, ARRDC1, ASNS, ATIC, ATP1A1, ATP1B1, ATP1B3, ATP2B1, ATP2B4, ATP5F1A, ATP5F1B, ATP6AP2, ATP6V0A1, ATP6V0D1, ATP6V1A, BAG2, BAG6, BASP1, BLMH, BLVRA, BOLA2, BPNT1, BROX, BSG, BUB3, BZW1, C3, C4A, CAB39, CACNA2D1, CACYBP, CAD, CADM1, CALM1, CALR, CAND1, CANX, CAP1, CAPZA1, CAPZB, CARHSP1, CASK, CBR1, CCT2, CCT3, CCT4, CCT5, CCT6A, CCT7, CCT8, CD151, CD276, CD2AP, CD47, CD55, CD63, CD81, CD9, CDC42, CDH2, CDK1, CDK2, CDK4, CDK5, CDKN2A, CEP55, CFL1, CHMP1A, CHMP2B, CHMP4A, CHMP4B, CHMP6, CHORDC1, CKB, CLDN6, CLEC3B, CLIC1, CLIC4, CLTC, CLU, CMTM6, CNDP2, CNNM3, CNP, CNTN1, COL18A1, COL6A1, COPA, COPB1, COPB2, COPS4, COPS6, COPS8, CORO1C, COTL1, CPD, CPE, CPNE1, CPNE3, CPNE8, CPVL, CRYZ, CSE1L, CSNK1A1, CSNK1G3, CSNK2A1, CSNK2A2, CSPG4, CST3, CSTB, CTNNA1, CTNNB1, CTNND1, CTPS1, CXADR, CYFIP1, CYRIB, CYSTM1, DARS1, DCD, DCTN3, DCXR, DDAH2, DDB1, DDX1, DDX17, DDX39B, DDX3X, DDX5, DHX15, DHX9, DIP2B, DIRAS1, DLG3, DNAJA1, DNAJC5, DNAJC7, DNM2, DRG1, DRG2, DSG2, DSTN, DTYMK, DUSP3, DYNC1H1, DYNC1LI1, EDIL3, EEF1A1, EEF1B2, EEF1D, EEF1E1, EEF1G, EEF2, EFNB1, EFR3A, EFTUD2, EHD1, EHD4, EIF2S1, EIF2S3, EIF3A, EIF3B, EIF3C, EIF3E, EIF3F, EIF3H, EIF3I, EIF3L, EIF3M, EIF4A1, EIF4A2, EIF4A3, EIF4H, EIF5A, ELOB, ENO1, EPB41, EPB41L2, EPB41L3, EPHA2, EPHA7, EPHB2, EPRS1, ERLIN2, ESD, ETF1, EZR, F11R, F2, F5, FABP5, FAM171A2, FAM234A, FARSB, FASN, FBLN1, FDPS, FERMT2, FKBP4, FLNA, FLOT1, FLOT2, FMNL2, FN1, FSCN1, GABARAPL2, GALK1, GALM, GANAB, GAPDH, GART, GDI1, GDI2, GGCT, GIPC1, GJA1, GJC1, GLA, GLIPR2, GLO1, GLRX3, GNA11, GNA13, GNAI1, GNAI2, GNAI3, GNAO1, GNAQ, GNAS, GNB1, GNB2, GNB4, GNG12, GNPDA1, GOLGA7, GOT1, GPC4, GPI, GPM6A, GRB2, GSN, GSTM3, GSTO1, GSTP1, H1-3, H2AJ, H2AZ2, H2BC3, H2BC5, H3-3A, H4C1, HBA1, HBB, HDAC2, HEBP1, HINT1, HINT3, HLA-A, HLA-B, HNRNPA1, HNRNPA2B1, HNRNPC, HNRNPD, HNRNPK, HNRNPM, HNRNPU, HPRT1, HSP90AA1, HSP90AB1, HSP90B1, HSPA1B, HSPA4, HSPA4L, HSPA5, HSPA8, HSPA9, HSPBP1, HSPD1, HSPE1, HSPG2, HSPH1, IARS1, IDE, IDH1, IGF1R, IGF2BP1, IGF2R, IGSF3, IGSF8, ILF2, ILF3, IMPDH2, INPP5A, INSR, IPO5, IPO7, IQGAP1, IRS4, ISOC1, IST1, ITCH, ITGA1, ITGA2, ITGA3, ITGA5, ITGA6, ITGAV, ITGB1, ITIH2, JUP, KCTD12, KIAA0319L, KIF23, KIF5B, KPNA2, KPNB1, KRAS, KRT1, KRT10, KRT14, KRT16, KRT2, KRT5, KRT6C, KRT9, LAMA1, LAMA4, LAMA5, LAMB1, LAMC1, LAMP1, LAMTOR1, LARS1, LDHA, LDHB, LGALS3, LGALS3BP, LIN7C, LLGL1, LNPEP, LRATD2, LRRC40, LRRC57, LSR, LTF, LYN, LYPLA1, M6PR, MACF1, MACROH2A1, MAP2K1, MAP4K4, MAPK1, MAPK3, MARCKS, MAT2A, MBLAC2, MCAM, MCM2, MCM5, MCM6, MCM7, MDH1, MEAK7, MFGE8, MOB1A, MOV10, MPZL1, MSH2, MSN, MTHFD1, MVB12B, MYG1, MYH10, MYH9, MYL12A, MYL6, MYO1B, MYO1C, MYO1D, NAA10, NAA15, NAA50, NACA, NAMPT, NANS, NAP1L1, NAPA, NCAM1, NCKAP1, NCS1, NCSTN, NDNF, NDRG1, NECTIN2, NEDD4L, NEDD8, NF2, NHERF1, NID1, NID2, NME1, NME2, NMT1, NONO, NOTCH2, NPEPPS, NRAS, NRP1, NSF, NTPCR, NUBP2, NUCLEOLIN, NUDC, NUDT5, OCLN, OLA1, OTUB1, P4HB, PA2G4, PABPC1, PACSIN2, PACSIN3, PAFAH1B1, PAFAH1B3, PAICS, PARK7, PARP1, PCBD1, PCBP1, PCBP2, PCLO, PCNA, PDCD10, PDCD5, PDCD6, PDCD6IP, PDIA3, PDZD11, PEBP1, PFAS, PFDN2, PFKP, PFN1, PGAM1, PGD, PGK1, PGLS, PHB1, PHB2, PHGDH, PI4KA, PIN1, PITPNB, PKM, PLS3, PLXNA1, PLXNB2, PMVK, PNP, PPA1, PPAT, PPIA, PPIB, PPID, PPIH, PPIL1, PPP1CA, PPP2CA, PPP2R1A, PPP2R2A, PRDX1, PRDX2, PRDX5, PRDX6, PRKACA, PRKAG1, PRKAR2A, PRKDC, PRMT1, PRMT5, PRPF19, PRPS1, PRPSAP2, PSAT1, PSMA1, PSMA3, PSMA4, PSMA5, PSMA6, PSMA7, PSMB1, PSMB2, PSMB4, PSMB5, PSMB6, PSMC1, PSMC2, PSMC3, PSMC4, PSMC5, PSMC6, PSMD1, PSMD11, PSMD12, PSMD13, PSMD14, PSMD2, PSMD3, PSMD6, PSMD7, PSMD8, PSME3, PTGES3, PTGFRN, PTK7, PTP4A1, PTPA, PTPRF, PVR, PYCR3, PYGB, PYGL, RAB10, RAB11B, RAB13, RAB14, RAB18, RAB1B, RAB21, RAB22A, RAB23, RAB2A, RAB34, RAB35, RAB38, RAB39A, RAB4A, RAB5C, RAB6A, RAB7A, RAC1, RAC3, RACK1, RAD50, RALA, RALB, RALY, RAN, RANBP1, RANGAP1, RAP1B, RAP2C, RARS1, RBBP7, RBP4, RCC1, RCC2, RDX, RFC2, RFC4, RHEB, RHOA, RHOB, RHOG, RNH1, RNPEP, ROCK1, RP2, RPA1, RPL10, RPL10A, RPL11, RPL12, RPL13, RPL13A, RPL14, RPL15, RPL17, RPL18, RPL18A, RPL21, RPL22, RPL23, RPL24, RPL27, RPL27A, RPL3, RPL30, RPL35A, RPL4, RPL5, RPL6, RPL7, RPL7A, RPL8, RPL9, RPLP0, RPLP2, RPS11, RPS12, RPS13, RPS14, RPS15A, RPS16, RPS17, RPS18, RPS2, RPS20, RPS23, RPS25, RPS26, RPS27, RPS3, RPS3A, RPS4X, RPS5, RPS6, RPS7, RPS8, RPS9, RPSA, RRAS2, RRM1, RSU1, RTCB, RUVBL1, RUVBL2, SAR1B, SCAMP1, SCAMP3, SCRIB, SDCBP, SDK2, SEC11A, SEC22B, SERPINB6, SERPINC1, SET, SF3B1, SF3B3, SH3GL1, SHISA2, SHMT1, SLC12A2, SLC16A1, SLC1A5, SLC29A1, SLC2A1, SLC2A14, SLC38A1, SLC39A10, SLC39A14, SLC39A6, SLC3A2, SLC44A1, SLC44A2, SLC5A6, SLC6A15, SLC6A8, SLC7A1, SLC7A5, SLK, SMC2, SMC4, SMPDL3B, SNAP23, SNAP29, SND1, SNRNP200, SNRNP40, SNRPD1, SNRPD3, SNX2, SNX3, SORT1, SRC, SRI, SRM, SRP68, SRP72, STIP1, STMN1, STOM, STRAP, STX4, STX7, STXBP3, SUPT16H, SYNGR1, SYNGR2, SYPL1, TAGLN2, TALDO1, TAOK1, TARS1, TBCA, TCP1, TENM3, TFRC, THBS1, TKT, TLN1, TMED10, TMED9, TNC, TNPO1, TOLLIP, TOM1L1, TOP1, TOP2A, TPI1, TPM3, TRAPPC3, TRIP13, TSG101, TSPAN14, TSPAN6, TSPAN9, TUBA1B, TUBB, TUBB2B, TUBB4B, TXN, TXNDC17, UBA1, UBB, UBE2K, UBE2L3, UBE2M, UBE2N, UBE2V1, UCHL1, UCHL3, UMPS, USP5, UTRN, VAMP3, VAMP7, VAMP8, VARS1, VAT1, VCAN, VCL, VCP, VDAC1, VDAC2, VIM, VPS25, VPS26A, VPS28, VPS35, VPS4A, VPS4B, VTA1, WDR1, WDR18, WDR6, WDR77, XPO1, XPO7, XRCC5, XRCC6, YARS1, YBX1, YES1, YKT6, YWHAB, YWHAE, YWHAG, YWHAH, YWHAQ, YWHAZ, ZC3HAV1
Column: JEV2-10-e12138-s003.xlsx-HEK_Full_lists-HEK_scUCF
Caption: the chitosan and scUCF isolation methods for each biofluid is provided in the Supplementary **Excel file S1**  Supporting Information  Click here for additional data file

Genes (848): A2M, ABCE1, ABCF1, ABHD14B, ABI1, ABI3BP, ACAN, ACAT1, ACAT2, ACLY, ACOT7, ACP2, ACSL4, ACTB, ACTN1, ACTN4, ACTR1A, ACTR2, ACTR3, ADAM10, ADGRL2, ADISSP, ADSS2, AGRN, AHCY, AHNAK, AHSA1, AHSG, AIMP1, AKAP12, AKR1B1, AKR7A2, ALB, ALCAM, ALDH7A1, ALDOA, ALDOC, ANOS1, ANP32A, ANP32B, ANP32E, ANXA1, ANXA11, ANXA2, ANXA4, ANXA5, ANXA6, ANXA7, AP1M1, AP3B1, AP3S1, APLP2, APMAP, APP, APRT, ARF3, ARF4, ARF5, ARF6, ARHGDIA, ARL1, ARL2, ARL3, ARL8B, ARPC1A, ARPC2, ARPC3, ARPC4, ARPC5L, ARRDC1, ATAD3B, ATIC, ATP1A1, ATP1B1, ATP1B3, ATP5F1A, ATP5F1B, ATP5F1C, ATP5MG, ATP5PB, ATP5PO, ATP6AP2, ATP6V1A, BAG6, BASP1, BCAP31, BGN, BPNT1, BROX, BSG, BTN2A1, BUB3, BZW1, C1QBP, C3, CAB39, CACNA2D1, CACNA2D2, CACYBP, CALM1, CALR, CANX, CAP1, CAPZA1, CAPZB, CBR1, CCBE1, CCT2, CCT3, CCT4, CCT5, CCT6A, CCT7, CCT8, CD109, CD276, CD2AP, CD47, CD55, CD59, CD63, CD81, CD9, CDC37, CDC42, CDC50A, CDC73, CDK1, CDK11A, CDK4, CDK5, CEP55, CFL1, CFL2, CHMP1A, CHMP1B, CHMP2B, CHMP4A, CHMP4B, CHMP6, CKAP4, CKB, CLIC1, CLIC4, CLTC, CLU, CNN3, CNP, COL12A1, COL14A1, COL18A1, COL4A2, COPA, COPS8, COX4I1, CPD, CPNE1, CPNE3, CPNE8, CPVL, CRYZ, CSNK2A1, CSNK2A2, CSNK2B, CSPG4, CSRP2, CTNNA1, CTNND1, CTPS1, CTR9, CXADR, CYC1, CYRIB, CYSTM1, DAG1, DARS1, DBN1, DCN, DCTPP1, DDOST, DDX1, DDX17, DDX21, DDX39B, DDX3X, DDX6, DHX15, DHX9, DLAT, DLD, DLG3, DLST, DNAJA1, DNAJC5, DNPH1, DRG1, DSC1, DSG1, DSG2, DSP, DSTN, DUSP3, DYNC1LI1, ECE1, EDIL3, EEF1A1, EEF1B2, EEF1D, EEF1E1, EEF1G, EEF2, EFNB1, EFTUD2, EGFLAM, EHD1, EHD4, EIF1AX, EIF2A, EIF2S1, EIF2S3, EIF3B, EIF3C, EIF3D, EIF3E, EIF3F, EIF3G, EIF3H, EIF3I, EIF3M, EIF4A1, EIF4A3, EIF4E, EIF5A, EMILIN2, ENAH, ENO1, ENPEP, ENPP1, EPB41, EPB41L2, EPB41L3, EPRS1, ERGIC1, ERLIN2, ERP29, ESD, ETF1, ETFA, ETFB, EZR, F10, F11R, F2, F5, FARSA, FASN, FBL, FBLN1, FDPS, FEN1, FKBP3, FKBP4, FLG2, FLNA, FLOT1, FLOT2, FN1, FNDC1, FSCN1, GALK1, GANAB, GAPDH, GART, GDI2, GGH, GIPC1, GLA, GLIPR2, GNA11, GNA13, GNAI1, GNAI2, GNAI3, GNAO1, GNAQ, GNAS, GNB1, GNB2, GOLGA7, GOT2, GPC1, GPC2, GPC3, GPC4, GPC6, GPI, GRPEL1, GSN, GSPT1, GSS, GSTM3, GSTO1, GSTP1, H1-0, H1-10, H1-3, H2AJ, H2AZ2, H2BC3, H2BC5, H3-3A, H4C1, HAPLN3, HBA1, HBB, HDAC2, HEBP1, HEXB, HLA-A, HLA-B, HMGA1, HMGA2, HMGB1, HMGCS1, HNRNPA1, HNRNPC, HNRNPD, HNRNPH1, HNRNPK, HNRNPM, HNRNPR, HNRNPU, HP1BP3, HPRT1, HRAS, HS3ST3A1, HSD17B10, HSD17B4, HSP90AA1, HSP90AB1, HSP90B1, HSPA1B, HSPA4, HSPA5, HSPA8, HSPA9, HSPD1, HSPE1, HSPG2, HSPH1, HTATSF1, HYOU1, IDH1, IDI1, IGF1R, IGF2BP1, IGSF10, IGSF3, IGSF8, ILF2, ILF3, IMMT, IMPDH2, IPO7, IQGAP1, IRS4, ISOC1, IST1, ITGA1, ITGA2, ITGA4, ITGA5, ITGA6, ITGAV, ITGB1, ITIH1, ITIH2, ITIH3, JUP, KCTD12, KIF23, KIF5B, KPNA2, KPNB1, KRAS, KRT1, KRT10, KRT14, KRT16, KRT17, KRT2, KRT5, KRT6C, KRT9, LAMA1, LAMA4, LAMA5, LAMB1, LAMB2, LAMC1, LAMP1, LAMTOR1, LDHA, LDHB, LEO1, LGALS3BP, LIN7C, LLGL1, LMAN1, LMAN2, LNPEP, LPL, LRATD2, LRRC57, LRRC59, LTF, LYN, M6PR, MACROH2A1, MACROH2A2, MAP2K1, MAPRE1, MARCKS, MARCKSL1, MAT2A, MBLAC2, MCAM, MCM2, MCTS1, MDH1, MDH2, MFGE8, MOB1A, MOV10, MPST, MPZL1, MRPL12, MRPL48, MRTO4, MSN, MTHFD1, MYH10, MYH9, MYL12A, MYL6, MYO1B, NAA10, NAA50, NACA, NAMPT, NANS, NAP1L1, NAP1L4, NAPA, NAXE, NCAM1, NCSTN, NDNF, NDRG1, NDUFS3, NECTIN2, NHERF1, NHERF2, NID1, NID2, NME1, NME2, NONO, NOP58, NOTCH2, NPEPPS, NPM1, NPTN, NRAS, NRP1, NRXN3, NUCLEOLIN, NUDC, NUDT5, OAT, OLA1, OLFML2B, OS9, OTUB1, P4HB, PA2G4, PABPC1, PACSIN2, PACSIN3, PAF1, PAFAH1B1, PAFAH1B3, PAICS, PARK7, PARP1, PCBP2, PCDH7, PCMT1, PCNA, PDCD10, PDCD6, PDCD6IP, PDIA3, PDIA4, PDIA6, PEBP1, PEF1, PELP1, PFN1, PGAM1, PGD, PGK1, PGLS, PGRMC1, PGRMC2, PHB1, PHB2, PHGDH, PITPNB, PKM, PLP2, PLS3, PLXNB2, PMVK, PNP, PODXL2, POLR2E, POLR2G, POP1, PPA1, PPAT, PPIA, PPIB, PPM1G, PPP1CA, PPP2CA, PPP2R1A, PPP2R2A, PRDX1, PRDX2, PRDX3, PRDX4, PRDX6, PRKACA, PRKAG1, PRKAR2A, PRKCSH, PRKDC, PRMT1, PRPF19, PRPS1, PRSS23, PSMA1, PSMA3, PSMA4, PSMA5, PSMA6, PSMA7, PSMB1, PSMB2, PSMB3, PSMB4, PSMB5, PSMB6, PSMC1, PSMC2, PSMC3, PSMC4, PSMC5, PSMC6, PSMD11, PSMD13, PSMD14, PSMD7, PSMD8, PSME3, PTGES3, PTGFRN, PTK7, PTP4A1, PTPRF, PTX3, PURA, PURB, PVR, PYCR3, PYGL, QDPR, RAB10, RAB11B, RAB13, RAB14, RAB18, RAB1B, RAB21, RAB22A, RAB23, RAB2A, RAB35, RAB4A, RAB5A, RAB5C, RAB6A, RAB7A, RAC1, RAC3, RACGAP1, RACK1, RALA, RALB, RALY, RAN, RANBP1, RANGAP1, RAP1B, RAP2C, RARS1, RBBP4, RBBP7, RCC2, RCN1, RDX, REEP5, RFC2, RFC4, RHEB, RHOA, RHOG, RMDN3, RP2, RPA1, RPA2, RPL10, RPL10A, RPL11, RPL12, RPL13, RPL14, RPL17, RPL18, RPL18A, RPL21, RPL22, RPL23, RPL23A, RPL24, RPL26L1, RPL27, RPL27A, RPL28, RPL3, RPL30, RPL31, RPL35A, RPL4, RPL5, RPL7, RPL7A, RPL8, RPL9, RPLP0, RPLP2, RPN1, RPP30, RPS10, RPS11, RPS13, RPS14, RPS15A, RPS16, RPS17, RPS18, RPS2, RPS20, RPS23, RPS24, RPS25, RPS26, RPS3, RPS3A, RPS4X, RPS5, RPS6, RPS7, RPS8, RPSA, RRAS, RRAS2, RRM2, RTCB, RTRAF, RUVBL1, RUVBL2, S100A9, SAR1B, SCARB1, SCRIB, SDC2, SDC4, SDCBP, SDF4, SDK2, SEC22B, SERPINC1, SERPINF1, SERPINH1, SERPINI1, SET, SF3A1, SF3B2, SF3B6, SFXN1, SHISA2, SHMT1, SHMT2, SLC16A1, SLC1A5, SLC25A5, SLC29A1, SLC2A1, SLC38A1, SLC39A10, SLC39A14, SLC3A2, SLIT2, SMPDL3B, SNAP23, SNAP29, SNRNP200, SNRPA1, SNRPD1, SNRPD2, SNRPD3, SNRPN, SNX2, SNX3, SOD1, SPCS3, SPOCK1, SPTAN1, SRC, SRI, SRM, SRP54, SRP68, SRP72, SRPX, SRPX2, SRRM2, SRSF1, SRSF7, SRSF9, SSBP1, SSR4, SSRP1, STAU1, STIP1, STK26, STMN1, STOM, STOML2, STRAP, STX12, STX2, STX3, STX4, STX7, STXBP3, SUB1, SULF2, SULT1A1, SUPT16H, SYNGR2, TAGLN2, TALDO1, TARDBP, TCOF1, TCP1, TFRC, TGFBR3, TMED10, TMED9, TMX1, TNC, TOLLIP, TOP1, TOP2A, TPI1, TPM3, TPM4, TRAP1, TRIP13, TSG101, TSN, TSPAN9, TUBA1B, TUBB, TUBB2B, TUBB4B, TUFM, TXN, TXNDC17, UBA1, UBB, UBE2K, UBE2L3, UBE2M, UBE2N, UBE2O, UBE2V1, UCHL1, UCHL3, UCK2, UMPS, UQCRC1, UQCRC2, VAMP3, VARS1, VAT1, VCAN, VCL, VCP, VDAC1, VDAC2, VDAC3, VIM, VPS25, VPS26A, VPS37B, VPS4A, VTA1, VWA1, WDR1, WDR18, XRCC5, XRCC6, XYLT1, XYLT2, YARS1, YBX1, YES1, YKT6, YWHAB, YWHAE, YWHAG, YWHAH, YWHAQ, YWHAZ
Column: JEV2-10-e12138-s003.xlsx-HEK_Full_lists-HEK_Chitosan
Caption: the chitosan and scUCF isolation methods for each biofluid is provided in the Supplementary **Excel file S1**  Supporting Information  Click here for additional data file

Paper: PMC8409086 (part 1 of 4)
